Paper: PMC11748842 (part 2 of 2)
Gene lists read by software from the paper's tables and supplementary files (Rummagene). Names were converted to human gene symbols, whatever the organism studied; row order is not kept.

Column: 12943_2025_2231_MOESM11_ESM.xlsx-Table_S10-Unnamed_6
Genes (1336): DUSP1 SNW1 DUSP5 MCL1 C16orf54 NDUFA13 CIAO2B EZR IFITM2 MT-CO1 SNRPD3 TPR JPT1 PRRC2C CMPK1 CCDC12 TPI1 PNRC1 NSD3 GNAI2 RUNX3 GNG2 CEBPB TMA7 SYNRG SINHCAF CUL3 KHDRBS1 CD55 RBM17 SMC5 ANP32E RPLP1 ANXA5 WASHC4 TSPYL2 KAT6A RNASEK RPS6 CORO1A SERF2 CNBP BAX MOB1A ETF1 HOMER3 NAP1L1 SPIB DDX24 AP2M1 SH3BGRL CNOT2 ARID5B TRIM38 VPS28 GPX4 CD164 CCNI KDELR2 ZBTB43 TMSB4X KRR1 MGAT5 DENND4A LITAF LRRC59 SMARCA5 PARP14 ACAP2 TRMT112 ENY2 COPB1 REEP5 TCF25 IER5 CEBPZ NFKB2 FAM107B CENPC GLA CCR7 VAMP2 SRPK2 CHCHD7 ANXA6 GPSM3 HMGB2 TTC3 RPS2 SSR3 JAK1 TCF4 CYRIB RBM27 SEL1L CCT2 UBE2I JCHAIN MT-ND4L RSL24D1 PPP4C ANXA11 MALT1 COX8A PPP1CB DRAM2 HNRNPD RPL18 STK17B IK EEF1B2 RPL4 ARF1 LMAN2 BTG2 FOXP1 SH3KBP1 PSMB9 ANKRD12 HM13 DDX3X GOLGB1 BCL2L11 EEF1D UQCRFS1 NDUFA5 SRSF2 HLA-DRA PDE7A TENT5C TOX4 WBP11 ZNF165 HNRNPDL ATP1B3 NFKBID SPCS2 RPS28 MED10 FABP5 PCBP2 BRD7 MED28 RAB5C OSTF1 CHORDC1 RPL27 MBD4 NHP2 GSTP1 THAP2 NUCB2 SRGN AKAP13 ARHGEF1 VPS35 RPL15 ACTB RPLP0 EEIG1 OSER1 MS4A1 CTSH RGS2 HMGN1 CDC42 SRSF10 ACTR2 MYL6 YPEL5 ATP2B1 RPS13 FNDC3A C1QBP PCBP1 MANEA RPS9 HMCES IL16 SMARCB1 SMIM14 CDC5L DNAJC3 WIPF1 TSC22D3 DDX6 ADAR ZBTB1 IKZF1 HIGD2A EIF3K SELENOS TAF7 CHMP4A PDCD4 NACA UHMK1 OGA POLE4 HINT1 EXOSC6 CCNDBP1 PIK3IP1 THOC2 RAC1 G3BP2 RPL9 ERN1 RBBP6 RACK1 WDR74 MARCKS MT-CYB DAD1 GNA13 CFLAR TAX1BP1 RPL13A ATP6V1G1 MYL12A RPL21 ARHGAP15 RNF145 TGFB1 RNF213 SRRM1 NKTR INSR RPL17 KPNA4 ATP5MG CCT3 MRFAP1 TANK UQCRB PSME1 SBDS PRP4K CREBRF DUT EWSR1 DDX39B SDC1 RPS4Y1 RAB7A RAB11FIP1 RPL23 UBE2N ELOVL5 HLA-DMA ITM2B TOMM5 YBX1 CDK12 TCEA1 IRF8 HLA-DOB LIMD2 FCRLA CEMIP2 BZW1 RPL31 P4HB DAAM1 SRSF5 MANF PJA2 SETX MIS18BP1 CREB3L2 RPS10 MT-CO2 CD9 USF2 HLA-A CD38 SPINK2 NIPBL EEF2 SYF2 RALGPS2 CD44 PNP PPHLN1 UQCRH HNRNPA3 RPS16 WASF2 ARF6 DERL3 BRD2 RPL34 GPR65 ANAPC16 NUFIP2 SEC11C OSBPL8 RCN2 PTMA FNBP4 SDF2L1 CCDC107 ATP6V1F CHD1 ZFAND6 CDC40 SRSF3 LPXN USP36 TNFAIP3 FBL ARPC5 LBH RBM39 CD81 AIMP1 RSL1D1 TRAPPC1 STK17A CTSS TRIM22 U2SURP CWC25 CNPY3 ARHGDIA TERF2IP ITM2C CDC37 CIRBP ST13 RPS8 SOCS1 FLNA NR1H2 NOP58 GLS CWF19L2 PCM1 XRCC5 HSP90AB1 UBXN1 LTB TRIR POLR2L TAOK3 COXFA4 KLF6 ACTR3 RBM23 YWHAH NR3C1 SEC61B VPS37B UBE2D3 RAC2 GGNBP2 SERP1 DEDD2 BTK CALM1 SAFB2 PKIG XRN2 CCT4 ATF7IP SFPQ SP100 SF3B1 SP140L EEF1A1 EBF1 APRT ZNF331 RPS26 LAMTOR5 NSMCE3 NDUFB2 STAG2 CSNK1D BCL7B CWC15 HNRNPC BMP6 CACYBP HP1BP3 TNFRSF17 IQGAP1 INTS6 CYTH1 CSNK1A1 POLD4 BLOC1S1 BBX HLA-DRB1 SKP1 PITHD1 PARP1 TNFAIP8 RUBCNL PPP3CA PTBP1 CHMP3 UBA52 MECP2 HLA-DQA2 EIF2S3 ZRANB2 TGOLN2 CD37 CLEC2D LMNA RSRP1 RHOG BCAS2 RNASEH2B CDKN2D RPL37A TMEM170A CD24 RPL10A ATG12 MEAF6 YME1L1 USP15 ARPP19 CAST TUT4 SLBP RPS12 RHOA RPN2 CHD9 HNRNPA0 YWHAQ DDX17 SELENOK EID1 COMMD6 MAPRE1 SRSF7 GTF3C6 SMDT1 AHNAK MDM4 PGLS GABARAP ZBTB20 ATP6V0E1 MT-CO3 SNRPD2 ECHDC1 NUCLEOLIN VIM SMC3 ARID1B IFI30 RPL14 EIF6 CHMP1B NSA2 CIRSR VDAC1 DNAJA1 MTPN EIF3M CHMP2B PKM UBE2S PAK2 RPL13 B4GALT1 CDK2AP2 GRK2 LMAN1 RPL30 COQ10B TTC14 SYNGR2 RPS15 PNPLA8 SNX9 RBM3 RPL19 MOB4 JUNB ANKRD28 RNMT CELF2 CD40 SLU7 ST6GAL1 MARCKSL1 HNRNPA2B1 PRKCB DDX27 RPS24 CYLD EIF2AK4 EMD HNRNPM MT-ND4 SARAF MAP3K1 PLEKHO1 ANKRD44 TPM3 IFT57 PPP2R5C BLOC1S2 SEPTIN7 PMAIP1 BDP1 MTCH1 EEF1G PPP1R12A CD69 WAC CNOT1 DOCK8 HSP90AA1 RPS17 DDX5 CCND3 UVRAG UXT CCT5 SDCBP HNRNPAB MYL12B CKS2 MPHOSPH8 LGALSL PABPN1 CHD7 NONO LGALS1 CRIP1 GAPDH LY9 UBC IDS CRELD2 TMSB10 EGR1 STX7 TACC1 TMEM154 IRF2BP2 EPB41 HNRNPA1 BNIP2 SMG1 SUB1 PPDPF PGK1 IVNS1ABP PDIA6 BCLAF1 AKIRIN2 YTHDC1 FXR1 RPL7 PDXK SF3B2 GGA2 ARHGAP24 RPA2 GSTK1 PAX5 CD79A PFDN5 SC5D ATP6V0C IRF4 RABAC1 BASP1 WTAP PPIB KPNB1 PSMB8 NDUFV2 APBB1IP RAD21 UBE2A CREM SAT1 ATP5PO SSR4 CAP1 RCSD1 OAZ1 EMB HNRNPUL1 PPP2CA XRCC6 PPIG H4C3 RPL22 SET ARLN POLR2A STAT3 MAX RPS19 EIF4A2 HLA-F TLK1 RBM25 GPS2 SCIMP EIF1 RNASET2 ANKRD11 CD46 SLC38A1 FNBP1 NEMF RNPS1 SLC3A2 ORAI2 TIMP1 BUD31 CDK13 UBB MSN SNRNP200 SS18L2 IL6ST LY86 ID1 TRA2A GNAS RPS5 NCBP2 DNAJB6 TLE1 CD63 RPL35 TNFRSF4 KDM4B TMED9 TNFRSF18 MRPL33 MAP4K4 MORF4L1 NCOA3 LGALS3 SUMO2 PPIA MBP BIRC3 LUC7L3 POLR1D RPL12 SEC61G DNAJC21 TRIB1 SP110 AREG HVCN1 CLNS1A SNRPE NFKBIA PLAC8 PPP1R2 EIF4B RAN HNRNPK SLC25A6 AHSA1 ZCCHC10 MYDGF KANSL1 IGF1 SNRPB2 SWAP70 SRP14 ACAP1 TMEM258 HIF1A GNB1 DNAJC1 CHCHD2 CD48 CSDE1 SHOC2 LIME1 HMGN2 PRDM2 CD47 TLE5 COX7B MAP1LC3B CD53 RPLP2 LSP1 RPS27A KDELR1 RPL7L1 SMARCE1 RPL39 HLA-C DNTTIP2 ANKRD13A SQSTM1 LSM3 BBLN RHOB ANP32B RAB14 ATM RASGEF1B MED4 DNAJB9 CTSZ EIF4A1 BCAS4 RBM4 P2RY10 SAMSN1 MAPK1IP1L RPL41 GTF2B POMP ATP1A1 ATP5MC2 SELENOM GCC2 TUBA1B RAB21 RAB8B ZFP36 PFN1 EIF3D RPS15A PARK7 CHD2 DNAJB11 FAM53C TXNDC5 RPS23 SON SLTM SPAG4 PRDX4 IFRD1 CMTM6 RPA3 GLRX SELENOW SNX2 HSPA5 TAPBP EIF4A3 CDKN1B BANK1 COX4I1 JMY CAPZA1 JSRP1 RPL18A PAPOLA SPCS1 ZNF24 LCP1 SNU13 SSU72 SUMO3 RPS14 SRPRB ARFGAP3 TNRC6B GADD45B KLHL24 RPL27A PDLIM1 RPL8 TMEM123 RPS25 NIN ZNF292 PLEKHA2 BANF1 VPREB3 WSB1 PSIP1 GAPT CCR10 METRNL LAPTM5 AKAP9 ERP29 VPS13C YWHAB PNN RASSF6 SNRPF FTH1 HSPA8 RTF1 ARL6IP4 MYADM PWP1 PRPF38B PRPF40A MIDN ODC1 MT-ND1 ZMAT2 MRPL47 TOMM7 MGAT2 PABPC4 SH3BP5 CCT6A UTRN BTG1 CD82 HNRNPF NCF1 TGIF1 DNAJA2 DDOST PPP1R15A SYS1 PDE4B RPL26 LYST SSB N4BP2L2 EML4 RPL37 AHI1 RPL24 LAMTOR1 RBM5 RAB8A BPTF C11orf58 IMP3 XBP1 CD22 RPL36AL SELL EIF3L EAPP AKIRIN1 NOP53 LSM14A ARRDC2 SRSF6 JOSD1 CALR SCAF11 BLK LRRFIP1 EIF4H TOMM22 CHPF PIM1 AMD1 TRIM44 SOCS3 CD99 CLK1 EIF1AY RPL3 NDUFC2 STRBP IDI1 BTF3 SRSF4 HSP90B1 TAF1D MED30 SRSF11 NOL7 IRF2 ARPC3 MIER1 RPSA GPR183 SERBP1 RPS3A NR4A1 EVI2B GADD45A H3-3A SF1 TGFBR2 TXNDC15 MZT2B HLA-DMB TRAF5 GNAI3 ZBTB7A CXCR4 SMAP2 PLPP5 INPP5D HNRNPU FOS SEPTIN9 POLR2K FAM133B TMEM243 ASH1L CDC42SE2 ALG13 TMPO ARGLU1 RPL38 TOP1 NT5C POLR2J3 HNRNPR NFKB1 RTN4 H3-3B AKNA PPM1K DOCK2 RGS19 ANXA2 TCP1 KTN1 H2AZ1 VASP SP140 KMT2E RPL6 HLA-DPB1 RPL23A COX6C CCNH ISCA1 MT-ND2 PTPRC SLC2A3 CD52 NUCKS1 TBC1D10C ITSN2 POLR1F LDLRAD4 ZNF644 MAP3K2 LUC7L2 EIF3G ARID4B TXN MAGOH H1-10 MAP3K8 RNF19A DUSP2 MAP2K3 CAMLG BCL2 PABPC1 HLA-E CCT7 ARPC4 EIF3I ERLEC1 GRB2 TUBA1A AFF4 PNRC2 EIF4G2 SNRPB MYH9 UPF2 RPL22L1 EIF1AX CLTA MBNL1 SRP9 DSTN ZFP36L1 CXCR5 PHACTR1 ADAM28 TOMM6 LSM7 UBE2B DBI COTL1 PYURF VAPA RPL28 ARL6IP1 RPL36 SUMO1 SF3B6 CD74 PTPN22 PHIP EIF5 HSPA9 EIF3E SLC25A5 TSPYL1 ID3 TBCA PTP4A2 P2RX5 ATP5F1E BRK1 RPL32 SEPTIN6 FUNDC2 ZC3H15 FUS UBE2J1 RRBP1 VPS4B FGL2 BACH1 YTHDF2 CNTRL MAT2A SNRPG ALG5 TXNIP MIDEAS RPS18 KRTCAP2 TAMALIN NDUFS5 RPL11 TNFRSF13B FKBP11 KIF5B SYPL1 NASP POLR1H OFD1 COX6A1 RPS4X SESN3 DNAJC8 SERTAD1 MZT2A RBM7 ACTG1 CD19 RPS7 YWHAZ UBL5 ETS1 BCL11A SETD2 COX6B1 CYCS USP34 HADHA ARHGDIB FCGR2B LYN RPS11 SNX3 SERINC1 PHF20 RTRAF HDLBP RBM8A CHPT1 DHX36 PAFAH1B1 TPM4 NFE2L2 ARIH1 RSRC2 CYBB CLIC1 IER2 LARP7 RASGRP2 IQGAP2 AQP3 SYAP1 RPL36A UCP2 ZFAND5 RHOH FKBP2 TMEM259 RAP1A NR4A3 HSPH1 RPL5 NAMPT RPL10 UBE3A NXT1 ADGRE5 PAXX HLA-B NCOR1 S100A4 CNN2 PSMC6 MYCBP2 EIF3A HNRNPH1 STX11 HLA-DQB1 RPS29 LDHB RPS27 ITGA4 GLIPR1 SEPTIN1 TUBB4B BCL2A1 CCL3 COX5B TLN1 NPM1 TMEM59 SKIL PRR13 CBX3 COX20 C19orf53 PDIA4 MT-ND3 ILF2 DYNLL1 IKZF3 KLF2 SRRM2 EIF1B COX7C DDX18 CCDC50 MEF2A PHF3 MPC1 SERPINB1 TMEM156 NUB1 HEXIM1 PTPN6 HCLS1 PELI1 HLA-DQA1 RPL35A THUMPD1 DNAJC7 MKNK2 IFI16 SSH2 ARL4A S100A11 SSR2 CCDC59 TRAM1 KDM6B UQCR11 REL CD83 RPL29 JUND ILF3 RANBP2 CALM2 HERPUD1 RAPGEF2 ARF4 STRAP TAGLN2 PAIP2 METAP2 OSTC ARID4A APPL1 RPS3 RAB30 TMED2 FXYD5 NR4A2 DDX21 ARL6IP5 MEI1 FNIP1 RGCC EIF3F PIP4K2A PSMB10 ATP6V0D1 RBM6 CHURC1 PTGES3 ENSA TUBA4A RPL7A SH3BGRL3 ERH ISG20 SMARCC1 IRF1 AFF3 RIPOR2 TOMM20 PFDN2 ZNF207 ELF1 DDX46 ARPC2 GABARAPL2 SOD2 DDIT3 EIF3H HSPA4 BOD1L1 HBP1 MT-ATP6 NEDD8 IL23A SELENOH MRPS7 POU2F2 ABCF1 HNRNPH3 PPP4R3A SSBP1 RRAD LAMTOR4 CHCHD10 TMX4 GPBP1 CCPG1 PRKAR1A SNN MZB1 DYNLT1 JMJD1C TMF1 DBNL CAPZB PTPN1 ZFP36L2 RBMX MEF2C ROCK1 RESF1 TNFRSF13C MRPL54 UAP1 MT-ND5 PRDM1 WAS G3BP1 BRAF PRKDC RSF1 SPCS3 C9orf78 USP16 PPP1R14B S100A10 SKAP2 SNX6 SAP18 NOP56 GSPT1 USP8 MACF1 BAZ1A PHGR1 SLC7A5 RAP1B DAZAP2 TRA2B HSPE1 LSM8 DDIT4 EPC1 B2M PCF11 FCMR ADRM1 RPS21 HLA-DPA1 GDI2 PNISR CAPZA2 LLPH FMNL1 SOD1 DEK BRD4 FAU ENO1 CDC42SE1 ZC3HAV1 CD27 CCNL1 MGST3 THRAP3 CASP4 KMT2A TINF2 ZNF394 STK4 DARS1 UBE2D2 SLC25A3 EVL FAM177A1 CD79B CAPG ATRX SMCHD1 CFL1 CNOT6L YY1 RPS20 RILPL2 HMGB1 HSPD1 VDAC2 TPT1 LAT2 ITPR1 CYTIP RNF7 PSMA7 KRAS RBM38 ARPC1B CIB1 PSMG2 PPIL4

Column: 12943_2025_2231_MOESM11_ESM.xlsx-Table_S12-Unnamed_6
Genes (1721): COL1A1 OLFML3 PER1 BNC2 CLSTN3 MAP4 ACYP1 CPNE8 SPATA6 ABCA6 RABAC1 A2M DNAJB1 FGFR4 MMP11 LITAF SET RPL36 NAMPT CYP7B1 SYNPO2 TMEM141 FNDC1 SNED1 RGS2 DECR1 TGM2 ZBTB38 ZEB2 ALCAM AGO2 FHL3 CREG1 LGALSL MSRB3 GPCPD1 STOM STEAP4 ANTXR2 APOL6 PCM1 PLBD1 ATP5PF IGFBP7 NR4A3 DRAM1 HLA-A ADM DPT HEXA CD9 MYO1E LRP1 TTC3 CD82 LY96 ATP5MC2 HNRNPA1 HSP90AB1 RPL28 ADISSP HNRNPD CCNI MCAM TMEM158 ADIRF PLD3 PGRMC1 COL14A1 CAV1 MYADM ANAPC16 RPS18 ANO1 IMPA2 LOXL2 RPS14 TINAGL1 S100A6 JADE1 CTSS C1RL IP6K2 TAPBP DYNLT3 HNRNPR AIG1 TMEM9 CLEC2B PODN TPST1 RPL12 RPL5 SMIM26 METAP2 CFH JUND ITGB1 RPS11 RPL38 MRC2 ANXA5 APOD SRRM2 ITIH5 RPS23 LPAR1 PLAT TRIB1 ECM2 HOOK3 TIMM8B ITGA5 SPTAN1 H3-3B LSAMP RNASE4 SIRAL2 MAT2A FOXO3 TIMP2 EPHA7 DYRK3 TMA7 LUC7L3 ROCK2 MICOS13 NRP1 SOD3 INAFM1 NEDD8 MSC PTK2 BBLN THBS1 HSPA1A PCDH19 MT1E SRRM1 ARL2 PHC2 ANGPTL2 PSD3 SRSF3 PAM CHD1 MMP14 UBA2 FOXF2 ZNF331 CFL2 TCEAL8 MUSTN1 FKBP11 SCAND1 PTP4A3 HNRNPU PTGIR RAB23 MLH3 GASK1B MYLK SELENOP NRIP2 LY6E ROBO1 NDRG2 RPL27A HEXIM1 RPL30 RPL11 CXCL14 SEPTIN11 KLF2 RPL41 IQGAP1 SHMT2 EDNRA RCN1 BRK1 HES1 PEAK1 AK1 MTUS1 CXCL3 DST RASGRP2 TMED3 PROCR ANXA1 NDUFB2 RPS3 YWHAZ PEBP1 ISCU OSBPL1A WARS1 PRXL2A SEMA5B MRPL36 PTPN1 ATP6V1F CDH2 CHST2 RABGAP1 GPNMB RPS13 GPX8 IFI16 WDR1 MRPS21 ITPR1 OLFML2B CYBRD1 DKK3 GBP1 ZBED11 KDELR3 SGCA PNISR PABPC1 ADGRA2 NOP10 PSMB5 CCN1 GADD45G PKM EZR REV3L UNC5B SULT1A1 ARHGEF12 ICAM1 RBP1 PTN SPECC1L EEIG2 KRT10 COX16 HM13 FOXC1 DAB2 SEMA5A VAT1 COL12A1 HMOX2 SNRPD2 MIER1 ACOT2 AKAP12 FAM107B SARAF UQCRB SNTA1 CCDC68 MAGED2 NUPR1 KCNJ8 DIXDC1 CLMP CP PLSCR4 LTBP3 LAPTM4A ARPC2 ATP2B1 CHD4 ZC3HAV1 BNIP3L HSDL2 H1-0 SPRY1 PTH1R RACK1 MYL12A GPC6 PDCL3 MT1M PNRC1 C1orf21 ZFAND5 NUMBL HHIP MT1X DYNLL1 FGF7 BTG2 BGN SPARC RPS12 TNFAIP8 TUBA1B CTSH TSC22D2 CTTNBP2 SERBP1 MBOAT1 BAZ2B ENAH DSTN FBLN5 TMEM176B PALM2AKAP2 GCLC HSPA9 ECM1 TPM4 INHBA ARHGAP1 RRBP1 IL32 FAP TXNIP ARF4 HERC2 HNRNPA3 CLMN SEPTIN2 OAZ2 LAMC1 COL18A1 PSMA2 PLEKHH3 MOCS1 ARHGDIB MSN SFRP1 GJA4 RASSF4 FOSL2 FZD7 SNRPC CD59 FXYD6 SDK1 TMEM258 IL6ST HSPA2 C1orf54 ATF3 ITPR2 GALNT1 SLC38A2 PLAUR FSTL1 ATF4 RPL32 NR2F2 JUN ANGPT2 RAPGEF5 RGS16 TOMM5 RBP5 HSBP1 HMCN1 CPM SLC7A2 MAN1A1 ANK2 SSR3 LMCD1 TCF4 PSMD8 RPL29 TSHZ2 FILIP1L FTH1 SRM ATP5MK ARHGAP20 ID2 LSM2 TAF10 PPP3CA COL16A1 TRA2B PTPRK LOX SERPINF1 IER3 GUCY1B1 ID1 RPLP1 SSU72 RBBP4 MDH2 PDPN RPS24 BCL2 SMC6 WNT4 PRP4K TJP1 CD81 ABCF1 PLEKHA5 CHIC2 MYL12B TLE5 MITF TUBB4B NTRK2 MZT2B BMP2 ASAP1 CCNG2 HSP90AA1 AGPAT2 CTSD ATP1B2 VEGFA CDH11 SERPINE1 COLEC11 CDK2AP1 ITGA7 PPP1R15A IGF1R FOXS1 INPP4B PLEKHA4 PLAAT4 NTM TOB1 COL4A2 TRPA1 PKIG GULP1 LASP1 NDUFB3 PARP14 HTRA1 MTHFD2 PDZRN3 CCDC102B HSD17B2 HNRNPA2B1 ZNF106 DDX3X RDH10 SYTL2 ARID5A HES4 COTL1 ADAP2 TMEM35B RGS10 COL6A3 SPSB1 LIFR CST3 ANKRD29 FN1 MGP PLK3 RPSA ADCY3 DMD ATP5PO CCDC85B CD55 ADAMTS1 MGAT5 PLK2 PGLS GTF2H5 IGF1 MT-ND3 RASL11A ST13 SPEN TES PAPSS1 C1R SRSF7 ST3GAL4 PLXDC2 SH3D19 ATP5MJ FRMD6 ACP5 TFPI2 EPN2 ARHGAP29 TRIM22 PITX1 PRKG1 C5orf24 OBSCN ELN PACSIN2 RAC1 EPB41L2 RPS4X VCAM1 ARF5 TBC1D1 MRPL41 EIF3A C19orf53 MLF1 CTBP2 RPS10 LAMTOR1 TPP1 LMOD1 COX6A1 SERPINE2 TSPAN33 RAB32 ARHGEF7 LGALS3BP MBP COL6A1 RERG HS3ST3B1 CPE POSTN COX5A ABCC9 NACA MT-ND5 PDLIM4 LGALS1 ENHO EIF4EBP1 RUNX2 S1PR3 ARHGAP10 GUK1 NR3C1 RPL35A WTAP NSG1 PHLDA1 RORA SPON1 NES ZMIZ1 STK24 ZYX CMIP VPS25 SAMD11 EMP2 MDK GABARAP IGFBP5 TSC22D1 GSTP1 LHFPL6 KDM6B MT-CO2 RBM39 ABL1 TIMP3 SLC12A2 HLA-E MOB2 ZFP36L2 RPS7 FLNA ANAPC11 ILK CASP1 ANXA2 KIAA0040 SEPTIN4 CFL1 ALDH1A1 NPNT EPAS1 IL1R1 ERCC6L2 RPS25 SCG5 NME1 CDKN1C PTMA ABHD5 KAT6B TSLP NCK2 GRK5 P2RY14 PPP1R14B OSTC FOXP1 G0S2 TMEM219 CRTC3 RPS27L DDX3Y MTLN FXYD5 SELENOH FMOD WSB1 MYL6 CSNK2B OPTN RPL26 INTS6 FAM89B FZD1 COL5A1 ELOVL5 BRD2 TMEM11 ZNHIT1 JOSD2 SSR4 VEGFB S100A13 ISLR CELF2 VKORC1 GABARAPL1 ACTG1 NDUFC2 OAF DDR2 DLC1 TLE1 PTGER2 TMSB10 RNF180 PRDX1 PDE5A MAP3K7CL GPC3 GOLIM4 PLPP3 OSMR MGAT1 GBP4 PPP1R10 FHL2 ASPN NEXN DAAM1 ACTN4 MMP24OS EPS8 VPS28 AEBP1 TPPP3 PDE3A GBP2 GRN VSTM4 RGS7BP FKBP4 SERTAD1 NDUFAF3 ACTA2 FKBP5 EGR2 PDGFD XRCC5 DEFA5 MAP3K20 HLA-B CCND2 ARHGAP42 RPS4Y1 FABP4 HEXB RNF7 SASH1 PDGFRA TACC1 PTCH1 ADH1B SEC61G PCDH18 CLEC11A EDIL3 LTBP4 TLE4 CRYAB ANKRD12 SSR2 GNAQ COPZ2 ARPC1A HSPB1 APBB2 PXDC1 CYCS KNOP1 CARD16 KCTD12 CNN3 TUBA1A C18orf32 ZEB1 SSC5D FUNDC2 RPL8 COA6 ZNF358 IRAG1 DAAM2 STING1 BIN1 GPATCH2L FILIP1 MT-ATP8 MATN2 KIAA1217 PCSK6 RASAL2 PPDPF COL27A1 CDC5L CKB SEPTIN9 FGFR1 CRISPLD2 RPS29 CPED1 ZBTB20 TGFB1 CTSK DDX17 NCOA7 CAP2 EIF1 PLEKHH2 PRRC2C SPECC1 CHURC1 TMEM98 XAF1 TRMT112 NOTCH3 EGR1 DEK CCNL1 NBEAL1 SLC25A4 COMMD6 C11orf96 GPX4 TM4SF1 TNS2 IFITM3 CD99 BCLAF1 ACKR3 PRAF2 PHIP RHOBTB3 ADGRE5 NENF CHSY1 CH25H GALK1 PHLDB2 PELO GEM COX17 LMAN2 HSPH1 PICALM RESF1 TLN1 KCNE4 NRG1 YBX3 PSME1 MZT2A MPZL1 KDELR1 CDKN1B LAMA5 RPL23 LAMB1 PID1 COL1A2 CCL11 MASP1 HRC TMEM204 SYNE2 ADAMTS4 SNRK ARHGAP6 LOXL1 ZBTB16 CAMK2G FHL1 PAWR LGI4 SLCO3A1 JAK1 ARID5B EPB41L1 C12orf57 PARD3 UBC PSAP C1QTNF1 DGKH NFIC CCL2 RFLNB NFKBIA PTPN12 ACVRL1 ESAM WDFY2 KRTCAP2 FADS3 FBLN1 TRIM47 KDELR2 GLUL TMBIM4 COL4A1 TRAPPC5 MT-ND2 CEBPB NAB1 KLF4 TRIB2 COLEC12 CAV2 FOSB ATRX NAXE BANF1 RAB13 ZFP36 MAP7D3 ATP1A2 PPM1G APRT DACT3 OLFML2A RERGL NASP NUDT4 TWIST1 MYOCD PDGFRB DAD1 ARGLU1 MARCKSL1 MUSK ADAMDEC1 STMN1 GJC1 IFIT3 NR4A2 CAVIN3 MAPRE2 WNT2B RPL22L1 MAPK10 COL4A5 RUNX1 PHPT1 TMT1A PPA1 B4GALT1 MCL1 PLP2 PPP2R5A RIN2 PURB BCAP31 ADAMTS13 MYCBP2 GSTO1 FCGRT FHL5 ATP5F1C NR4A1 PAG1 RPL36A LEPROT TRAK1 MT-ND4L SYNE1 SGIP1 IL34 TCEAL4 PPP1R12A RBMX CCDC107 SCARB2 BOC SRGN PSMD2 ARPC5 EMP3 MGLL MORF4L2 DDX5 TPM1 PMP22 TYMP IER5 PYCARD HBP1 BPTF RPL19 RAB31 BTG1 FAM13C MFGE8 NFIA AHR TPR RPS28 UFM1 SBDS LPP NRGN HIP1 PTGFRN COL4A6 RPS26 COX5B CTSC RASL12 ARPC3 NBEA MMP19 IKBIP SYNGR2 GPC1 TSC22D3 DBNDD2 PLTP DYRK4 MMP23B MT-ATP6 CLTA BHLHE40 SPON2 KCNMB1 PRDX4 TBX2 FBLIM1 ABCA1 ARRDC3 C3 COL5A3 ZFP36L1 LAMA4 COXFA4 NR2F1 CHD6 ACTB GNAS PLOD1 EHD2 RPS3A MT1A UTRN TNS1 PCOLCE COMT VASN LRRFIP1 RPS20 HAPLN1 CSNK1E TSPYL2 RYBP FNBP4 RTL8A DNAJC4 SLIT2 JUNB PPP1R15B COX4I2 CDC42EP3 NFIX MX2 PTK7 MARCKS CALM1 ANPEP ECH1 TMEM119 GUCY1A1 KTN1 P4HA2 MCTP2 SQOR PER2 SVIL PTGER4 STAT3 TNXB AKIRIN1 COPE PRNP PRDX5 PBX1 QSOX1 RFTN1 RNF152 SLC25A37 NUCKS1 TAX1BP1 TMEM176A DPYSL3 CXCL1 RPL7 EDNRB MEF2D MT-ND1 NHERF2 TOP2B PROS1 CHCHD10 MXI1 CCDC146 PREX2 COL8A1 ANGPTL1 RPL6 MRPL23 PEAR1 LBH CCN2 NAP1L1 RAB11B CDS2 GADD45GIP1 ARHGAP15 CBR1 RPL22 LSP1 RPS9 TIPARP CALU SH3BP5 RPS16 STMP1 MMD MIF PLOD2 RALBP1 NEGR1 DACH1 NTRK3 FNDC3B TSPAN4 ODC1 YBX1 CAMK2N1 ZCCHC24 PIM3 SRPX2 ARID4B DUSP14 DTWD1 SOD2 BICC1 DPYSL2 VMP1 ATP5F1E RCN3 TUBB DEPP1 CDKN1A SLC25A5 ENTPD1 TAGLN SMARCD3 MT-ND4 RNF181 SNRPG PSMB9 HLA-C WNT5A OST4 C16orf89 PLPP1 CLIC2 YIF1A FOXC2 GAPDH CSTB MRPL51 SYNM CDH13 LGALS3 GNG11 ZRANB2 TPM2 CIB2 SH3KBP1 HDDC2 CHD9 HAS2 BAZ1B VEZF1 DNAJB6 ECRG4 FTL SNX9 NME4 SMC1A NFASC ROCK1 CCDC3 NDUFB11 GPR20 DCN BLVRB MRPL52 RPS19 BMP5 TCF7L2 ABL2 ADAM28 NOL3 BASP1 ACTG2 NMD3 RGS5 RPL34 MAP4K4 CYGB SEMA3A CD302 WFDC1 ID3 NDRG1 HTRA3 SOCS2 KRT18 MYLIP PTPRA CRIP2 IER2 MYH11 RSPO3 CYSTM1 NNMT ATP5F1B PIP4K2A GMFG SEPTIN7 PLAU H2AJ RWDD1 SWAP70 MFAP2 RGS3 PDCD5 CST1 ZFHX3 MPRIP NET1 PLAGL1 TWIST2 SLC2A3 ATP1B3 EPHA3 IAH1 MME PDLIM2 SMPDL3A EMP1 AKR1B1 S100A10 CXCL12 ENPEP TNFSF13B SLC9A9 SLC25A6 CD46 SCN7A GLI3 FUS GAS6 LAMB2 HEYL MLXIP YWHAB RTRAF PIM1 EMILIN1 SEMA4A PDGFA AFF4 WASF2 COBLL1 MRPL34 SRP19 SVEP1 PTPRM ITGA1 COXFA4L2 BCAS3 GOLGB1 HAPLN2 POLR2L STMN2 CD44 KITLG KCNA5 CRIM1 COL5A2 ADD3 ERGIC3 RCSD1 TGFBR2 PDE4D CD248 CYB5R3 SEC61B NDUFB4 NDUFS5 RPL14 TESC PLN PTPMT1 VCAN PTEN CLEC3B IFNGR2 TGFBR3 CALM2 CSF1 LRRFIP2 ABCA8 SCARA5 CNN1 IGFBP6 ISOC1 ACTR3 RCAN2 APOLD1 CHST11 DYNC1H1 GSTM5 NDUFV2 PRSS23 SMARCA2 GADD45B GLT8D2 PLCE1 KLHL23 ELK3 CIAO2B ADGRL2 UACA EGFL7 ETS2 PLXDC1 APOL1 CD63 NUCLEOLIN ITM2C FRY SOX6 RPS8 TRIOBP EGR3 COL15A1 NBL1 EIF1AX CTHRC1 TRAPPC1 APLP2 CSPG4 MYH9 CDC42BPA LSM6 C2 PNN BBX DMKN FBXO32 CDH6 PPIB CYB5A SQSTM1 MVP ALKAL2 OLFML1 YTHDC1 NEURL1B PDLIM1 CCDC80 PMEPA1 SFPQ CEBPD TTLL3 TANC1 HSPG2 IRF8 CHPF DYNLRB1 CYP1B1 RPL36AL ABI2 MAP2 LTBP1 AKR1C1 EEF1A1 FGL2 IGFBP2 DKK4 SERF2 KLF9 UBL3 RPL27 CSRP2 COX6B1 PSMB1 PRELID1 ATP2B4 SMARCB1 SRP9 RHOB B3GNT2 MKNK2 NFIL3 ARLN ARMCX3 PTGS2 TGFB3 MOXD1 PER3 NUFIP2 RASD1 EIF4E2 CYS1 RPL39 EIF4G2 EIF6 CDC42EP1 FRZB RARRES2 NME2 GGT5 PPP1CC RBM3 RPS27 JAG1 APP S100A4 TBX3 TFPI UAP1 ANGPT1 PALLD FKBP10 COL6A2 LZTS1 SEM1 FBN1 DESI2 PAPPA YWHAQ C7 CCND3 FERMT2 MCTP1 ISYNA1 ARHGEF17 VGLL4 NFE2L1 IRF9 CRIP1 AKR1A1 NCOR2 DBI OSBPL10 OXA1L MRPS26 TXN WDR74 NRARP CSRP1 CTSZ EFHD1 HNRNPM AKAP13 TBL1X HIPK2 EMID1 ANKH FGF2 VCL ERRFI1 MXRA8 THY1 SAMHD1 MYO1B RSRP1 NOP53 ALDH2 CHL1 MYC PLXND1 DEFA6 KRT8 PPIC TSPO MMP2 NFKBIZ NR1D2 ARHGAP24 FAAP20 SRSF10 LUM EMC4 BAX AAK1 PTGDS DAP HIGD1A AKAP9 FAM162B CHORDC1 SPTBN1 PXK ERC1 CFD PGK1 PLA2G5 LAMA2 NDUFA13 VAMP5 CHN1 PLSCR1 HIF1A NCOR1 BMP4 TPT1 PTMS MUC12 TNFAIP2 CCDC71L C1S HSD11B1 RGCC GAS7 GLIPR1 FOXF1 PPP1CB BTF3 RSF1 TXNDC17 LAMC3 ATP2A2 CALD1 CAVIN1 IFI27L2 ATOX1 CNN2 ELOB MAFB GREM1 SON APOC1 ADGRF5 CASP4 GNG5 NEU1 EBF1 SF3B2 MYDGF RALY SERPINI1 TMEM167A MFAP4 CMC1 HIGD1B TCIM ASAH1 PGF TAGLN2 DNAJA1 MGST3 IRF1 SH3BGRL MRPL40 ETS1 ECE1 TOB2 SH3BGRL3 EFEMP1 HSPD1 FXYD1 SUB1 BACC1 BCAM BRI3 IRF2BP2 RPS15A HIC1 SSPN LRRN4CL PSMA6 JDP2 FKBP7 GPX7 SEC13 ARHGAP26 ANXA7 FAM13A REXO2 EIF3J PITPNB S100A11 ACTN1 LRPAP1 SNRPN ECHDC2 FIS1 FOS ARPC1B CRYBG3 TNFSF10 C1QL1 PRKAR2B NOVA1 B2M SMOC2 TIMP1 AHI1 ITGA4 ATP6V0E1 GYPC RND3 KANK2 RPL37 SULF1 RRAD LTBP2 CSRNP1 LRRC32 DHRS7B RBPJ FRMD3 JTB SELENOM WDR83OS TMEM38B NPC2 RBX1 PFN1 AOC3 RHOC SGCD APOE VPS4B AP3M2 HLA-F RGS17 SLC4A7 RBPMS2 CXCL2 ATP5MC1 AP2S1 RELL1 NDUFA11 CST2 METTL26 RPS5 KREMEN1 SMIM19 AHNAK DLL1 NICOL1 MIDN COX20 CTSB ELL2 TCEAL3 MAP1B NEDD9 RBIS MT-CYB ARID1B ARHGEF25 CYBA PRDM1 DYNC1I2 ITGBL1 ATP5MF TCEAL1 RPL10 DUSP6 S100A16 N4BP2L2 ADAMTS2 RPL13 MXRA5 THOC2 SORT1 MEF2C DYNLT1 GPRC5A COPRS HEY2 SLIT3 MYL9 ADI1 SH3PXD2A ENG UFC1 TCF21 AGT IGFBP4 BDP1 RBPMS RAB8B RNF145 COL3A1 UQCRQ HACD4 YPEL2 OGN TAX1BP3 GGCT ALDH1A3 SMARCC2 NKX2-3 SGCE PRDX6 TNFAIP6 PPP1R12C AKAP1 LMNA BEX3 DYNC1LI2 WNT5B PHLDA3 RPL7A CD151 RPS15 MRPL17 CACNA1C DNAJB4 RPL18 PDLIM5 SPARCL1 F3 MT-CO3 SERP1 ATRAID WWP1 B3GAT3 SERPING1 UGCG RHOQ ANXA6 TNFSF12 ANGPTL4 ING1 TNFAIP3 CCDC47 MAF NFE2L2 RBBP7 SNAI2 PCDH7 CERCAM VASP STXBP6 GJA1 GUCY1A2 SOCS3 PAPLN DUSP1 ITM2B YIPF3 FABP5 LIMCH1 NIBAN1 DDHD1 IGFBP3 RPL24 INSC ADGRL3 PDK4 KMT2A LRRC17 EFEMP2 FBLN2 F2R CITED2 THBS2 KLHDC8B SCAF11 ZMAT3 BSG PRELP ABI3BP PPP1R12B MAFF GPRC5C KMT2E FAM107A TXNL4A SRGAP1 STAG2 PLS3 KLF10 CDC42EP4 IFITM1 STAT1 TMEM165 NT5DC2 C1orf56 HP1BP3 APCDD1
